Paper: PMC11647575
Source: Rummagene, which extracts columns of genes from supplementary tables. Genes are given as human symbols even where the study used another organism, and not in the table's order.

Column: MD-016-D4MD00681J-s005.xlsx-FKBP12_NLS_interactome-Gene_Symbol
Genes (390): ABCF1, ACAT1, ACTA1, ACTB, ADAR, ADO, ALB, ALDH18A1, ANKHD1, ANKRD17, ARHGEF2, ASNS, ATAD3A, BCAS2, BCLAF1, BCR, BMS1, BOP1, BRIX1, BYSL, C1QBP, C1orf35, CAD, CAMSAP3, CAPRIN1, CAPZA1, CCT2, CCT3, CCT5, CCT7, CCT8, CDC5L, CEBPZ, CHD4, CHERP, CKAP5, CKB, CNBP, CRKL, CSDE1, CSNK2B, CTH, CTU1, DCAF16, DDB1, DDX17, DDX18, DDX20, DDX21, DDX24, DDX27, DDX3X, DDX5, DDX50, DDX52, DEK, DGCR8, DHX15, DHX30, DHX36, DHX57, DHX9, DIMT1, DKC1, DNAJA1, DNMT1, DNPEP, DSP, EBNA1BP2, EEF1A1, EEF1D, EEF1G, EEF2, EFTUD2, EIF2S3, EIF3A, EIF3CL, EIF4B, EIF4G1, EIF6, ELAVL1, ELOB, EXOSC10, EXOSC4, EXOSC6, EXOSC7, FASN, FAU, FBL, FKBP1A, FLII, FLNA, FXR1, FXR2, G3BP1, G3BP2, GEMIN4, GEMIN5, GID8, GLRX3, GLYR1, GNL3, GPATCH4, GPX4, GRWD1, GTF3C1, GTF3C5, H1-2, H1-3, H1-4, H2AC20, H2AZ2, H2BC18, H2BC21, H3-4, HDAC1, HDAC2, HNRNPA0, HNRNPA1, HNRNPA2B1, HNRNPA3, HNRNPAB, HNRNPC, HNRNPD, HNRNPF, HNRNPH1, HNRNPK, HNRNPL, HNRNPM, HNRNPR, HNRNPU, HNRNPUL1, HRNR, HSP90AB1, HSPA1B, HSPA5, HSPA8, HSPA9, HSPD1, HSPH1, HTATSF1, HUWE1, IGF2BP1, IGF2BP3, ILF2, ILF3, IPO5, IRS4, KCTD17, KCTD5, KDM1A, KEAP1, KHDRBS1, KIF11, KIF5B, KRT1, KRT10, KRT14, KRT2, KRT5, KRT6A, KRT9, LARP1, LAS1L, LOC102724023, LRRFIP1, LTV1, LUC7L2, LYAR, MATR3, MAZ, MCCC2, MRM3, MRPL43, MRPL50, MRPS16, MRPS26, MRPS27, MRPS28, MRPS34, MRPS7, MRPS9, MYBBP1A, MYCBP, NAP1L1, NAT10, NEK9, NIP7, NISCH, NOC2L, NOL6, NOP14, NOP56, NPM1, NT5DC2, NUCLEOLIN, NUMA1, NXF1, NXN, OGFR, OTUD4, P4HB, PABPC1, PABPC4, PARP1, PCBP1, PCBP2, PDCD11, PDIA3, PDIA4, PDIA6, PES1, PGAM5, PINX1, PLS3, POLR2B, POLRMT, POP1, PPM1B, PPP1CC, PPP2R1A, PRDX1, PRDX4, PRKAR1A, PRKAR1B, PRMT5, PRPF19, PRPF31, PRPF8, PRRC2A, PSMA1, PSMA6, PTBP1, PTS, PWP1, QPCTL, RBBP4, RBBP7, RBM10, RBMX, RCC2, RIOK1, RPL10, RPL10A, RPL11, RPL12, RPL13, RPL13A, RPL14, RPL15, RPL17, RPL18, RPL18A, RPL19, RPL21, RPL22, RPL22L1, RPL23, RPL23A, RPL24, RPL26, RPL27, RPL27A, RPL28, RPL29, RPL3, RPL30, RPL31, RPL32, RPL34, RPL35, RPL35A, RPL36, RPL36A, RPL37A, RPL4, RPL5, RPL6, RPL7, RPL7A, RPL7L1, RPL8, RPLP0, RPLP2, RPS10, RPS11, RPS12, RPS13, RPS14, RPS15, RPS15A, RPS16, RPS17, RPS18, RPS19, RPS2, RPS20, RPS23, RPS24, RPS25, RPS26, RPS27A, RPS27L, RPS3, RPS3A, RPS4X, RPS5, RPS6, RPS7, RPS8, RPS9, RRP12, RRP1B, RRS1, RSL1D1, RUVBL1, SART1, SERBP1, SF3B1, SF3B2, SF3B3, SF3B5, SFSWAP, SLC25A5, SMARCA5, SNRNP200, SNRNP70, SNRPA, SNRPA1, SNRPB, SNRPD1, SNRPD2, SNRPD3, SPIN1, SPINDOC, SPTAN1, SRP14, SRP9, SRPK1, SRRM1, SRRM2, SRSF1, SRSF3, SRSF4, SRSF5, SRSF7, SSB, STAU1, STK38, STK38L, STRAP, SYNCRIP, TARBP1, TBC1D4, TCOF1, TCP1, THRAP3, TMA16, TOP1, TP53, TPM3, TPX2, TRA2B, TRIM28, TRIP6, TRMT1L, TSR1, TUBA1A, TUBB, TXN, TXNDC12, TXNDC5, TXNRD1, U2AF1, U2AF2, U2SURP, UBE2O, UGGT1, UIMC1, USP7, USP9X, WDR77, XRCC5, XRCC6, YBX1, YBX3, YTHDC2, YWHAB, ZC3H18, ZC3HAV1
